Gene lists read by software from the paper's tables and supplementary files (Rummagene). Names were converted to human gene symbols, whatever the organism studied; row order is not kept.

Genes (5): C4A, C5, C6, C7, C9
Column: materials-16-03448.nxml--Name
Caption: blended at 2.8% of the cementitious material. The concrete mix ratios are shown in **Table 2**  Mix proportions of concreteC4-0C4C5C6C7-0C7C8C9

Paper: PMC10180498
